Paper: PMC12465564
Source: Rummagene, which extracts columns of genes from supplementary tables. Genes are given as human symbols even where the study used another organism, and not in the table's order.

Column: 13287_2025_4640_MOESM1_ESM.docx-1-Gene_Name
Genes (19): ADIPOQ, ASPN, BST2, CCL5, CEBPA, CEMIP, CXCL8, EEF1A2, FABP4, FASN, GAPDH, GPR84, ISG15, ISLR, MX2, PAMR1, PMCH, PPARG, TNF
